Paper: PMC10556643
Gene lists read by software from the paper's tables and supplementary files (Rummagene). Names were converted to human gene symbols, whatever the organism studied; row order is not kept.

Column: pnas.2300215120.sd01.xlsx-Sheet1-Gene
Caption: Dataset S01 (XLSX)  Click here for additional data file
Genes (1017): FLNA, GATA4, PICALM, DNAJC6, XPC, NPM1, BCAR1, ITPR2, TNFRSF10A, BRCA2, CFP, HNRNPM, SETDB1, CREBBP, GYPC, INPPL1, LMNA, DNMT3B, RPL24, ADD1, EP300, CRH, AMPD2, TPM3, SMARCC2, EXO1, ATAD2, GNAS, CDC37, PDE3B, DGKZ, MADD, BMF, FLI1, SMC3, MYLK, CDON, BOC, SIRT1, KCNN3, NCAPD3, L1CAM, MDC1, PAK2, SNRPB, EPS8, KIF20A, MEF2D, DICER1, GLI1, EIF4B, CDCA5, EIF3G, CD52, PLXNB1, FBXL19, RXRA, PLCB2, AR, MBD3, ILF3, BMP2, CDC25B, ETV5, SLA, SUZ12, KMT5A, CLTA, EFNA3, NRIP1, ATF1, USP1, CACNA1A, ADRA2B, EGLN1, SKIC2, MARCKS, DOK1, ULK1, HDAC5, CACNA1G, OBSCN, BRCA1, TOP2B, TBP, COL4A2, NFIB, RIPK2, TAOK1, SPARCL1, OSM, SH3BP5, PACSIN3, MAP2, SDC1, PRP4K, RPLP1, SCN3A, IRAK1, GBF1, TLE2, PDLIM7, HSF2, PTPRJ, VEGFB, SQSTM1, MDM2, DLG4, RTEL1, HOXA10, SPRY1, DUSP16, TFAP2C, LSP1, SOX4, GMNN, TIRAP, RUNX3, CNKSR2, ANK1, GRM5, ASH1L, GTSE1, CKAP5, SNRNP70, RXRB, ID2, CD33, ARHGEF7, CALR, SCNN1A, PLEC, TEAD4, COL1A1, ZNF747, MAP3K2, ZWINT, KIF5B, COL4A3, ROCK2, CREB3L1, RELA, ZMIZ1, VCAN, TNK2, FOXO4, PACSIN1, PAX5, RASA1, HOXC9, ARHGEF25, IL6, KMT2B, CANX, EGR3, PELP1, ABL2, TTN, CHD3, MYH6, IL10RA, KMT2D, REV3L, ARID5B, SOX10, MARK4, MYCN, CDKN1B, MAML2, TRIM28, DIDO1, AIFM1, RNF168, KIF2C, JUN, POLE3, NGFR, NFIC, PKIA, ITPKB, STAT6, REC8, RAVER1, SP110, VPS37B, BUB1B, RCC2, COL12A1, CTCF, HUWE1, LGALS3, EVI2B, MCL1, FOXO3, ZNF517, CD5, LAMA5, BAD, BAG6, KCNB1, PIK3R5, PCM1, GSPT2, ZNF385A, AFDN, MECP2, LEF1, HDAC9, KANSL1, SNAPC4, UBE2J1, MCM3, E2F3, DOCK8, TRIM33, IGFBP5, TGIF1, IRF1, PDCD1, NCF1, MYH11, TWIST1, NCF2, EPAS1, BAG3, PLCG1, RNF40, KSR2, PRKCSH, FOXO1, IL2RB, SNCA, PRNP, NEDD4L, SETD1B, PDE4D, FCN1, AGRN, TNNT2, MAP3K1, NFATC1, CLSPN, NELFE, NR1D1, C1QA, F5, DOCK10, SRGN, NFKBIZ, DYRK2, REL, TPR, MAF, KIF21B, SMAD5, KDM4B, FLNC, HCN1, MAP3K4, TNFRSF13B, ANK3, IRF3, BCL6, EP400, E2F7, HIPK2, DOK2, FOXP1, APBB1IP, PXN, SATB1, MECOM, CIITA, NDUFB8, SLK, HSF1, OPTN, LIN54, ING2, IRF4, RELB, ZGPAT, CDKN1C, CBX7, IL15RA, FAU, SKIL, SRRT, NRXN1, STK3, MAX, KIF5A, LOX, RARG, NUSAP1, BLZF1, DTX3L, SIRPA, RICTOR, ADAR, HMGA1, ELN, CPLX1, MADCAM1, ARID2, LMNB1, BCL2L11, EPS15, HEY1, EIF4G1, SYMPK, UNG, SCN2A, RYR3, WWTR1, TSC1, CYBA, FNBP1L, WAS, MAP3K11, NFKB2, LAMB2, TNFRSF4, IGFBP7, RNF2, LCP2, AIRE, RUNX2, IRAK2, MAP3K7, CEP72, TIAM2, ZNF689, SYNCRIP, TP53BP1, CDC25C, LRP8, BMPR2, MORF4L1, DVL1, PAG1, RIPK1, YBX1, SP1, ARID4A, IFIH1, ESR1, GEN1, NUP62, PTPN22, WASL, CREB1, COL4A5, PLCB1, POLD2, IL16, CDKN1A, ASAP2, MUC1, ERF, SRSF2, PIK3R2, TNFAIP3, ZNF764, NFKBIB, ASH2L, KLF4, CD68, ROBO1, CREB3L4, TERF1, SOX17, QKI, ERRFI1, CDKN2A, MNDA, TLE5, RUNX1, CARM1, PAK5, PSMD4, SDC2, SPP1, HIF1A, MEF2A, NOTCH2, ITGB4, RBBP6, CLIP1, LAIR1, UBE2E3, TIPIN, PDLIM4, NCOR2, AJUBA, ARHGAP30, RPSA, DNMT1, PHACTR2, SUPT5H, COL8A1, CAVIN1, WDHD1, STMN1, MYOD1, XRN1, TCAP, SIK1, CD19, SMARCE1, KMT2A, TOMM22, SHC1, WASF3, CENPU, SMARCC1, BARD1, NANOG, UBE2S, DSG2, COL6A3, RPL29, COL4A1, EIF4EBP1, HSPB1, PPP1R13B, TRIO, CBL, NFKB1, DMD, GRIN2C, TAF1, SELPLG, SREBF2, PDE4B, LTBR, CCL21, CBX3, TAPBP, SFPQ, DAB2, SHROOM3, GABPB2, DUSP10, PKN1, PRDM2, RRP15, PHF19, ARFGAP1, DNMT3A, DLG2, PBRM1, MAPT, TP63, PIN1, YAP1, E2F1, FLNB, RPL23A, TNIP1, FUS, TFDP1, NASP, RASGRF1, CD93, HBEGF, RPL15, GAK, KIF19, CSF3R, CDCA7, TP73, NFATC3, VPS4A, TCF12, MTMR3, AXIN2, WT1, MAVS, KIF23, ARNT, TNFRSF13C, BHLHE40, RPL13, SF1, SALL4, MAPK7, SH3KBP1, ANK2, IL4R, TACC3, CDC5L, CAMKK2, PLK4, PKMYT1, TP53, HMGB1, C1QC, CRKL, NR3C1, XPA, FGA, ATF2, TCF4, RARB, POMC, TNFSF13, RFC1, CDC25A, FASLG, EGR1, KLF6, CCP110, RASAL2, CSPG4, PIP5K1C, BRAF, TCF7L2, MAP3K3, SMAD7, POLA1, MUC4, TRAT1, SH2B3, CBX8, BCL9L, RPS6, TOPBP1, HCLS1, ELK1, GAB1, EGR2, TNFRSF21, BLNK, GRAP2, ZFP36L1, SART1, RACGAP1, PPARGC1A, GATA6, NFATC2, NOTCH1, POLR2C, TRIP10, SRF, GNG5, NUMA1, PAK1, SENP2, MCM2, AKT1S1, TSC2, TCF7, PGR, ATXN3, DAG1, DVL2, RIPK3, GPSM1, ABL1, MAGED1, ZNF217, EDN1, TMPO, FAM13A, KMT2C, BCL3, GRIN2B, DOCK7, NDC80, KIF4A, MTA1, NDUFC2, PTPRC, NCOA3, FYB1, CACNB2, PIK3C2A, TPM2, MAP4K4, CACNB4, DNAJB9, VASP, NR3C2, KDM2A, USF1, E2F2, PRLR, RANBP2, TYROBP, SYN1, CSF1, PTGER4, ITCH, HRH3, NECTIN2, PIAS1, REST, LTB, PAK4, XRCC1, IKZF1, CACNG2, CACNA1H, GATA3, SMAD4, DLL1, AKAP9, CACNB3, EHMT2, ARHGAP25, JUND, NPHS1, PER1, DNAJB6, EIF2S2, TLN1, RPS6KB2, RFX5, LILRB1, GATA2, ZBTB24, MITF, IER3, MCM10, PTTG1, CD2AP, CCNT2, TPX2, MYBL2, MYBBP1A, ALMS1, COL27A1, EMD, FGF2, PATL1, BIN1, TRRAP, DOT1L, NF2, SCN8A, SORBS3, PDE1C, STC2, TNFRSF10B, RPS25, CDT1, SPTBN1, KDM6B, FOXP3, MYO9B, EFNB3, MRE11, IFNLR1, CACNB1, ENAH, DOCK3, RPL37, NCOA1, DST, TNNT1, PHF1, SOX2, CBLB, EBF1, FBN1, FOSB, TIMELESS, CBX6, KALRN, SHC3, PTHLH, COL7A1, ROR1, CENPF, PIP5K1A, ISL1, CHD4, MAP3K5, NBN, ROCK1, NR1H3, TAF15, ETV6, SIN3A, LTBP3, IFI16, ADRB1, IRF5, SMARCA2, SMG1, NR2F6, TCF7L1, BBC3, MEF2C, UHRF1, FOSL1, COX5B, WIPF1, ELF1, DSP, BCL10, AXIN1, CD74, LATS2, NSD2, ARHGEF2, POLR2A, IL23A, TLE1, NLRP1, BOP1, DCTN1, PLG, TNFSF13B, GRIA1, FRS2, PARP1, RPS10, ADAMTS5, SP100, MDM4, ZBTB16, KCNQ1, EYA1, EFNB2, INPP5D, HSPG2, PLCB3, ATXN2, CLTB, SF3A2, HNRNPA2B1, NRG1, RPA2, TFAP2A, MAFB, FOXP2, PABPN1, RYBP, KSR1, GNG11, SMO, SREBF1, PRC1, KIFC1, EPOR, SRSF1, BIN2, GATAD2A, ASAP1, CDK12, NDUFB11, APC, NCAPH, PJA2, NFE2L2, CISH, ESRRA, TRIM24, PCLAF, TNFRSF1B, DCLRE1C, JUNB, EML4, PILRA, KAT2B, DDIT3, TFDP2, APP, CD320, RGS14, SIK2, TTK, KAT6A, AHRR, HIF3A, PI4KA, HES1, NONO, DLGAP5, NFAM1, PTK2, POU5F1, EIF2AK2, IL2RA, BRF1, COL4A4, MYH10, CIRBP, NPAS2, NCOA2, SHC4, COX6A2, PCGF2, PRCC, KCNQ3, FCHO1, DHX9, HEY2, FOSL2, LIG3, TYK2, PTPN13, PLEKHO2, LAMA3, RGS2, RBMS1, SMG7, ARAP1, RXRG, DCP1A, MASTL, VIM, PPP1R15A, NF1, IKZF3, RAD51AP1, TNKS, INTS1, NR4A1, ATM, SET, CRK, FOXA1, NR4A2, COL3A1, PAK3, E2F4, GABRA4, RPS6KB1, ADRA2C, SAFB, E2F8, GATA1, TAB2, KIF21A, INCENP, ARID1A, HDAC7, SF3B4, MAP3K14, ITPR1, FBXO7, IFNAR2, CD55, NFKBIE, MTA2, MMP15, SCN5A, CHD9, FOS, HNRNPK, SEM1, CHTF18, BCL11A, CBX4, CHRM2, BAG1, SOCS5, PTPN12, TRIB1, DGKQ, GSK3A, FCER2, TANK, CSF2RB, ITPR3, BLM, THRA, NFATC4, RARA, NCOA4, COL18A1, TICAM1, AURKAIP1, HDAC4, MEIS1, CD44, EDAR, ATF6, UBQLN1, RAD23B, IGF1, MED12, KIF2A, CHD1, TAGAP, KAT2A, CD3E, CNTRL, SKAP2, WEE1, EPHA1, MYH14, KMT2E, COL15A1, SPRY2, E2F5, RYR1, RPTOR, EIF3C, AREG, PJA1, CTNNBIP1, BAZ1B, EIF1AX, HOXA9, BRD2, MYC, YY1, HIP1R, IRS1, EEF1D, BMI1, RBL2, CACNG3, BMAL1, FGFR4, PML, FXYD2, LOXL1, FOXM1, AHR, RPS26, TBX21, CDC20, KRT19, NOTCH3, AGER, EBNA1BP2, IRF7, KIF3A, RNF20, KRT8, BCR, EVL, SDC4, DLG1, CBX1, ERBB3, ATF7, CEBPB, RAD21, MSH6, TRA2B, CBX2, ADRA1D, SPTBN2, CEBPA, NOTCH4, PIK3AP1, BEX3, DTL, GAB2, THRAP3, ADM, PKN3, ERBIN, CLOCK, IRF9, SNAI1, NR5A2, FMNL1, NFE2L1, KAT7, MAPK1IP1L, ZFAND6, ARHGAP27, ACAP1, ETV4, RNPS1, ATF4, KTN1, SMARCA4, CCNT1, CLASP2, FGFR1, TBC1D10C, EIF4H, AAK1, NUCB1, CENPE, ARHGAP31, SETD1A, RBM10, ZBP1, DVL3, SNAI2, DLC1, BACH1, DUT, GATAD2B, IRS2, IRF2, TNNI3, COL1A2, SPI1, ADRA2A, TJP1, STK25, PRKDC, GLI2, RECQL4, SETD2, RRAS, MUC5AC, POU2F2, DLAT, MYH9, NLK, GLI3, KDM6A, IKZF2, HMG20B, IL21, PDLIM1
